Paper: PMC8240225
Gene lists read by software from the paper's tables and supplementary files (Rummagene). Names were converted to human gene symbols, whatever the organism studied; row order is not kept.

Column: 13099_2021_437_MOESM3_ESM.xlsx-mRNAs-Unnamed_1
Caption: To verify whether miR-615-**3**  Additional file 3. Oligonucleotides used in this study. Sheet 1 shows the oligonucleotide sequences of mRNAs and sheet 2 shows the oligonucleotide sequences of the selected region of ST3GAL2. Sheet 3 shows the oligonucleotide sequences of miRNAs
Genes (8): ACTB, B2M, HPRT1, MUC2, SDHA, ST3GAL1, ST3GAL2, TFF3
